Paper: PMC8946195
Source: Rummagene, which extracts columns of genes from supplementary tables. Genes are given as human symbols even where the study used another organism, and not in the table's order.

Column: biomolecules-12-00427.nxml--Nuclear_Signal
Caption: factors mTERFs [65]. The nucleus also controls replication, maintenance, and segregation of mtDNA [67,68]. **Table 1**  Nuclear effectors of mitochondrial signalingTFAMPARP1ERRαCREBSOD2MEF2DNF-κBTERTSTAT3P53Oxidative stress
Genes (8): STAT3 PARP1 SOD2 MEF2D TERT TP53 TFAM CREB1
